Gene lists read by software from the paper's tables and supplementary files (Rummagene). Names were converted to human gene symbols, whatever the organism studied; row order is not kept.

Genes (58): A1CF, AKAP17A, ATF2, CACYBP, CES3, CFL2, CTF1, CUBN, DENND11, DGKD, DHX8, EIF2AK3, FERRY3, GAB2, GORAB, GTF2A1, HEATR1, HNRNPUL2, JPH3, KHDC4, LRATD2, MAGI2, MED15, METAP2, MFSD6, MRPL57, NDUFB10, NFE2L2, NKAPD1, NPLOC4, NUP88, NUP98, PAX6, PECR, PFKFB4, PIBF1, PLS3, PPCS, PSMA2, PTGES, PTPN1, PVR, RAB43, RBM8A, REXO1, RS1, S100P, SCFD1, SH3TC2, SRSF12, STARD13, STX7, TCEANC, TMEM154, TMEM184A, TWF1, UBR2, ZC3H7A
Column: ncomms13182-s4.xlsx-Subset_1_-_Unique_DEGs-Unnamed_2
Caption: Supplementary Data 3Differentially expressed genes within the CLL subsets, marking intra-tumor heterogeneity

Genes (29): ADARB1, ARL3, ATP7A, C6orf132, CAVIN4, CDKN2B, CENPC, CEP290, DNAJC17, GNL1, JRK, KALRN, KHDRBS2, KPNA3, MAP7, MAP7D2, NPIPA8, PDCD6, PSMA6, RMP64, SFMBT1, SGPL1, SLC2A3, SP3, TRAM1, TRIM46, TTC21B, TUBB4B, ZNF480
Column: ncomms13182-s4.xlsx-Subset_1_-_Unique_DEGs-Unnamed_3
Caption: Supplementary Data 3Differentially expressed genes within the CLL subsets, marking intra-tumor heterogeneity

Genes (8): BMS1, CDH1, ELP2, POGZ, PTOV1, SIGLEC16, TRIM44, ZFAND3
Column: ncomms13182-s4.xlsx-Subset_1_-_All_DEGs-Cluster_1_black
Caption: Supplementary Data 3Differentially expressed genes within the CLL subsets, marking intra-tumor heterogeneity

Genes (180): A1CF, ADGRE2, ADGRF1, AIM2, AKAP17A, ANKRD6, ANTXR2, AP3B1, APBB1IP, APOO, ARFGEF1, ARHGEF2, ATF2, ATF7IP2, BLTP2, BMF, BUB3, C5AR1, CACYBP, CAGE1, CAPRIN1, CASP3, CD9, CDC42EP3, CDH1, CDK17, CES3, CFL2, CNOT6L, COX7B, CPLX1, CRACD, CRBN, CREBZF, CRLF2, CTF1, CUBN, DCAF8, DENND11, DGKD, DHX8, DIPK1A, DMAC1, EAPP, EIF2AK3, ELP2, ENDOD1, ENTPD3, ERO1A, ESCO1, EYA1, FAM13B, FAM169A, FBRS, FERRY3, FOXO1, GAB2, GON4L, GORAB, GPD2, GTF2A1, HEATR1, HNRNPUL2, IBTK, IKZF1, ILKAP, INSR, IRGM, JPH3, KANSL1L, KDM1A, KHDC4, KLK7, KRIT1, KSR2, LAYN, LRATD2, LSM5, MAGI2, MAP6, MBD4, MED15, MED23, METAP2, MFSD6, MKKS, MRPL57, NAA30, NCCRP1, NDUFB10, NDUFV2, NFE2L2, NFYC, NKAPD1, NOL4, NPLOC4, NUP88, NUP98, PAX6, PDE4D, PDLIM2, PECR, PEX1, PFKFB4, PIBF1, PITHD1, PLCG2, PLS3, POGZ, PPCS, PPP2R2C, PSD, PSMA2, PTGES, PTK2B, PTPN1, PTPN13, PVR, RAB43, RAB5C, RABGGTB, RARB, RBM14, RBM23, RBM8A, RC3H2, REXO1, RHPN2, RNASEH1, RNF38, RNF8, RS1, RSBN1L, RSRP1, S100P, SCFD1, SEMA6A, SF3A3, SH3TC2, SHCBP1, SHISAL1, SIGLEC16, SKIC2, SLC25A23, SMC1A, SMIM5, SMUG1, SNX15, SPIC, SRSF12, SST, STARD13, STK25, STX7, TAB2, TAS2R20, TBC1D9, TCEAL5, TCEANC, TENT2, TINAGL1, TMEM154, TMEM184A, TMEM68, TRIM23, TRIM44, TUT7, TWF1, U2AF1L4, UBE2H, UBR2, UBTF, USP24, VDR, VPS4A, WASHC2A, WDR27, ZC3H7A, ZNF503, ZNF587B
Column: ncomms13182-s4.xlsx-Subset_1_-_All_DEGs-Cluster_2_red
Caption: Supplementary Data 3Differentially expressed genes within the CLL subsets, marking intra-tumor heterogeneity

Genes (150): ADARB1, ADGRE2, ADGRF1, AIM2, ANKRD6, ANTXR2, AP3B1, APBB1IP, APOO, ARFGEF1, ARHGEF2, ARL3, ATF7IP2, ATP7A, BLTP2, BMF, BMS1, BUB3, C5AR1, C6orf132, CAGE1, CAPRIN1, CASP3, CAVIN4, CD9, CDC42EP3, CDK17, CDKN2B, CENPC, CEP290, CNOT6L, COX7B, CPLX1, CRACD, CRBN, CREBZF, CRLF2, DCAF8, DIPK1A, DMAC1, DNAJC17, EAPP, ENDOD1, ENTPD3, ERO1A, ESCO1, EYA1, FAM13B, FAM169A, FBRS, FOXO1, GNL1, GON4L, GPD2, IBTK, IKZF1, ILKAP, INSR, IRGM, JRK, KALRN, KANSL1L, KDM1A, KHDRBS2, KLK7, KPNA3, KRIT1, KSR2, LAYN, LSM5, MAP6, MAP7, MAP7D2, MBD4, MED23, MKKS, NAA30, NCCRP1, NDUFV2, NFYC, NOL4, NPIPA8, PDCD6, PDE4D, PDLIM2, PEX1, PITHD1, PLCG2, PPP2R2C, PSD, PSMA6, PTK2B, PTOV1, PTPN13, RAB5C, RABGGTB, RARB, RBM14, RBM23, RC3H2, RHPN2, RMP64, RNASEH1, RNF38, RNF8, RSBN1L, RSRP1, SEMA6A, SF3A3, SFMBT1, SGPL1, SHCBP1, SHISAL1, SKIC2, SLC25A23, SLC2A3, SMC1A, SMIM5, SMUG1, SNX15, SP3, SPIC, SRI, SST, STK25, TAB2, TAS2R20, TBC1D9, TCEAL5, TENT2, TINAGL1, TMEM68, TRAM1, TRIM23, TRIM46, TTC21B, TUBB4B, TUT7, U2AF1L4, UBE2H, UBTF, USP24, VDR, VPS4A, WASHC2A, WDR27, ZFAND3, ZNF480, ZNF503, ZNF587B
Column: ncomms13182-s4.xlsx-Subset_1_-_All_DEGs-Cluster_3_blue
Caption: Supplementary Data 3Differentially expressed genes within the CLL subsets, marking intra-tumor heterogeneity

Genes (16): APOC1, CAMK1, CARHSP1, DLX6, DYDC1, EIF1AD, GCNT2, GLIPR1, GPR65, MAN1B1, PBLD, RAB14, RNF4, TRAPPC13, UCKL1, ZMAT1
Column: ncomms13182-s4.xlsx-Subset_2_-_Unique_DEGS-Cluster_2_red
Caption: Supplementary Data 3Differentially expressed genes within the CLL subsets, marking intra-tumor heterogeneity

Genes (7): ARSK, ATP11B, CNTN2, MEST, S1PR3, SPDYE6, USP4
Column: ncomms13182-s4.xlsx-Subset_2_-_Unique_DEGS-Cluster_3_blue; ncomms13182-s4.xlsx-Subset_2_-_All_DEGs-Cluster_3_blue
Caption: Supplementary Data 3Differentially expressed genes within the CLL subsets, marking intra-tumor heterogeneity

Genes (17): APOC1, CAMK1, CARHSP1, DAB1, DLX6, DYDC1, EIF1AD, GCNT2, GLIPR1, GPR65, MAN1B1, PBLD, RAB14, RNF4, TRAPPC13, UCKL1, ZMAT1
Column: ncomms13182-s4.xlsx-Subset_2_-_All_DEGs-Cluster_2_red
Caption: Supplementary Data 3Differentially expressed genes within the CLL subsets, marking intra-tumor heterogeneity

Genes (17): AGMO, AIFM2, AKR7A2, ALDOC, ARSD, BTAF1, CEP63, CNN2, EAF1, FRYL, IGFBP5, PRRT2, SIGLEC8, SRRM4, THUMPD1, UBE2D2, VDAC1
Column: ncomms13182-s4.xlsx-Subset_4_-_Unique_DEGS-Cluster_2_red
Caption: Supplementary Data 3Differentially expressed genes within the CLL subsets, marking intra-tumor heterogeneity

Genes (42): AP1G1, AP2B1, COBLL1, ELF1, ENO2, FAM171A1, FNIP1, FRA10AC1, FUBP1, G6PC1, GSTCD, HNRNPUL1, IREB2, IRF2BP1, ISLR, IYD, KDM2A, LRRC47, LRRC49, LYRM4, MCMDC2, MSS51, NAPG, NHLRC2, NRXN2, NTM, OSTM1, PDPR, PPP1R9A, PTCD3, PTPRD, RIF1, SH3BP5, SNCB, STMP1, TERF2IP, TRIM8, UBA6, WSB2, XRCC5, YIPF5, ZHX1
Column: ncomms13182-s4.xlsx-Subset_4_-_Unique_DEGS-Cluster_3_blue
Caption: Supplementary Data 3Differentially expressed genes within the CLL subsets, marking intra-tumor heterogeneity

Genes (18): CAP1, CENATAC, CEP15, CYP2W1, DNMT3A, EEF1AKMT2, EPC1, FBL, FCER2, FKTN, GRM3, GXYLT1, HSD3B7, MICB, PIP4K2B, TCTN2, TMCO1, WASF2
Column: ncomms13182-s4.xlsx-Subset_4_-_All_DEGs-Cluster_1_black
Caption: Supplementary Data 3Differentially expressed genes within the CLL subsets, marking intra-tumor heterogeneity

Genes (130): ADAMTS6, AGAP1, AGMO, AGO4, AIFM2, AKR7A2, ALDOC, APBB2, APPBP2, ARF3, ARL8B, ARSD, ATP5IF1, ATP5MC2, ATP5PD, ATP5PO, ATP8B1, BTAF1, CCDC91, CD164, CENATAC, CENPL, CEP15, CEP350, CEP63, CFAP300, CHEK1, CNN2, CNNM1, CNOT1, COX6B1, COX8A, CTNND2, DAG1, DLK2, DNAJB6, DNAJC3, DNMT3A, DPP6, EAF1, ENPP2, ENSA, EPB41L1, EVI2B, EWSR1, FAM107B, FAM204A, FFAR2, FRYL, GABARAPL1, GATAD2B, GCFC2, GGNBP2, GPBP1, GRM3, HDLBP, HLA-DMA, HNRNPL, HSD3B7, IGFBP5, IQSEC1, KCNE3, LDHA, LITAF, MAPRE2, MARCKSL1, MARVELD2, MEF2A, MICB, MIER1, MMACHC, NALF1, NCDN, NDUFB4, NEGR1, NIN, NSD1, OPA1, PAK1, PAK1IP1, PARVA, PCSK5, PFDN5, PGAP1, PIP4K2B, POU2F3, PPP1R15A, PRRC2A, PRRT2, PTCH2, PTPN11, PXK, RAD23A, RAPGEF1, RBM33, RNMT, ROCK2, S100PBP, SFMBT1, SGPP1, SIGLEC14, SIGLEC8, SMAP1, SRRM4, SRSF12, ST6GAL1, STAM, TAF7, TCTN2, THOC2, THUMPD1, TMEM131, TNS4, TOP1, TP53, TP53INP1, TUBB, UBE2D2, UGT2B15, URB1, VDAC1, WAPL, WASHC4, WASL, WDR33, WDR93, ZBTB18, ZC3H15, ZEB1, ZNF707
Column: ncomms13182-s4.xlsx-Subset_4_-_All_DEGs-Cluster_2_red
Caption: Supplementary Data 3Differentially expressed genes within the CLL subsets, marking intra-tumor heterogeneity

Genes (153): ADAMTS6, AGAP1, AGO4, AP1G1, AP2B1, APBB2, APPBP2, ARF3, ARL8B, ATP5IF1, ATP5MC2, ATP5PD, ATP5PO, ATP8B1, CAP1, CCDC91, CD164, CENPL, CEP350, CFAP300, CHEK1, CNNM1, CNOT1, COBLL1, COX6B1, COX8A, CTNND2, DAG1, DLK2, DNAJB6, DNAJC3, DPP6, EEF1AKMT2, ELF1, ENO2, ENPP2, ENSA, EPB41L1, EPC1, EVI2B, EWSR1, FAM107B, FAM171A1, FAM204A, FCER2, FFAR2, FNIP1, FRA10AC1, FUBP1, G6PC1, GABARAPL1, GATAD2B, GCFC2, GGNBP2, GPBP1, GSTCD, GXYLT1, HDLBP, HLA-DMA, HNRNPL, HNRNPUL1, IQSEC1, IREB2, IRF2BP1, ISLR, IYD, KCNE3, KDM2A, LDHA, LITAF, LRRC47, LRRC49, LYRM4, MAPRE2, MARCKSL1, MARVELD2, MCMDC2, MEF2A, MIER1, MMACHC, MSS51, NALF1, NAPG, NCDN, NDUFB4, NEGR1, NHLRC2, NIN, NRXN2, NSD1, NTM, OPA1, OSTM1, PAK1, PAK1IP1, PARVA, PCSK5, PDPR, PFDN5, PGAP1, POU2F3, PPP1R15A, PPP1R9A, PRRC2A, PTCD3, PTCH2, PTPN11, PTPRD, PXK, RAD23A, RAPGEF1, RBM33, RIF1, RNMT, ROCK2, S100PBP, SFMBT1, SGPP1, SH3BP5, SIGLEC14, SMAP1, SNCB, SRSF12, ST6GAL1, STAM, STMP1, TAF7, TERF2IP, THOC2, TMEM131, TNS4, TOP1, TP53, TP53INP1, TRIM8, TUBB, UBA6, UGT2B15, URB1, WAPL, WASF2, WASHC4, WASL, WDR33, WDR93, WSB2, XRCC5, YIPF5, ZBTB18, ZC3H15, ZEB1, ZHX1, ZNF707
Column: ncomms13182-s4.xlsx-Subset_4_-_All_DEGs-Cluster_3_blue
Caption: Supplementary Data 3Differentially expressed genes within the CLL subsets, marking intra-tumor heterogeneity

Genes (11): ACTB, EEF1A1, FTH1, GAPDH, PABPC1, PTMA, RPL31, RPS2, RPS23, TFF1, TPT1
Column: ncomms13182-s8.xlsx-Sheet1-Supplementary_Data_7_List_of_background_genes_found_in_the_MCF-7_and_3T3_datasets
Caption: Supplementary Data 7List of background genes found in the MCF-7 and 3T3 datasets

Genes (164): ACOT7, ACTB, ACTR2, ADAM28, ADGRL1, AHDC1, AK2, AMMECR1, AP4E1, ARFGEF2, ARGLU1, ARHGAP5, ARHGEF9, ARID5B, ARL11, ATP5PO, ATXN7L3B, BCAP29, BZW1, C18orf32, CCT6A, CD52, CEP170, CEP85L, CIRBP, CLK1, CLN8, CNDP2, COX6C, COXFA4, CRABP2, CREB1, CRPPA, CYFIP2, CYRIA, DCLK1, DDX1, DDX24, DDX3Y, DDX6, DENND4A, EEF1B2, EFCAB14, EGR1, EIF3L, ENO1, EP300, ERH, ETV6, FAM204A, FBXL17, FBXO6, FOXG1, GABARAP, GAL3ST4, GGN, GHR, GLIPR1L2, GNG7, GRIN2A, H3-3B, HBB, HCAR1, HECTD1, HLA-DRB1, HSPA5, INTS8, JPT1, JUN, KCNJ11, KLF6, KPNA1, KPNA4, LIMD1, MAP7D3, MAPK6, MED19, MEF2C, METTL6, MIF, MIMS2, MORC3, MTHFD2, NALF1, NAP1L4, NBEA, NDUFA1, NEK1, NEXN, NUDT4, ODAPH, PAFAH2, PDE4B, PHIP, PIP4K2B, PLEKHA1, PLXDC1, POFUT1, POU2AF1, PPP1R15A, PRPF38B, PRRC2B, PTBP3, PTGDS, PTN, PTPRZ1, PYHIN1, RAB2A, RAD21, RAD23B, RBMX, RGS4, RHOA, ROCK2, RPL18, RPL24, RPL7L1, RPS15, RPS17, SBDS, SBSPON, SEZ6L2, SF1, SF3B1, SLAMF6, SLC13A1, SLC17A7, SLC1A3, SLC41A2, SLIRP, SMAP1, SMARCA2, SMIM11, SNRNP70, SOX2, SRSF11, SRSF7, STMN1, STX3, SUMO2, TACC1, THBS2, THRAP3, TMEM123, TMEM192, TMEM213, TMEM87A, TMSB10, TNPO1, TSC22D4, TTBK2, UGT8, UPF3A, UTY, WASF2, WASF3, WDR6, YPEL5, ZBED5, ZC3H7A, ZMYND8, ZNF33A, ZNF471, ZNF865
Column: ncomms13182-s2.xlsx-Subset_1vsSubset_4-Gene
Caption: Supplementary Data 1Differentially expressed genes between the CLL subsets, marking inter-tumor heterogeneity

Genes (21): APMAP, AZI2, CAPN5, CCS, COPG2, EGR1, ETV1, FOSB, FYCO1, GOLGA7, ICA1, JUN, JUNB, KLF2, LAMTOR4, NRP2, PSMD14, PTGR3, SPARC, TAF1D, TXNL1
Column: ncomms13182-s2.xlsx-Subset_1vsSubset_2-Gene
Caption: Supplementary Data 1Differentially expressed genes between the CLL subsets, marking inter-tumor heterogeneity

Genes (114): ABCA9, ABHD2, ACOX1, ACTR3, ADAM28, ANK3, ANKRD12, ARGLU1, ASAP1, BACE2, BCDIN3D, BOD1L1, BZW1, C5orf63, CAMK2B, CAMTA1, CASP8, CCSER2, CFL1, CHD9, CHST1, CNTN4, COMMD2, CYB561D1, DENND5B, EID1, EIF5B, EP300, ERCC1, FOXK1, GAL3ST4, GGCX, GNL3, GOLGA4, GOLGB1, GOSR1, H1-4, HINT3, HNRNPA3, HNRNPDL, HNRNPU, IDO1, IFT54, KLHL5, KMT2E, LILRB3, LIN7C, MAP3K9, MARCKS, MAVS, MBNL2, NAA16, NBPF11, NCOA3, NDUFA5, NF2, NFATC3, NFIB, NR6A1, NUDT4, OPA3, P2RY2, PCLO, PELI1, PGAM5, PGPEP1, PHIP, PNPLA8, PNRC1, POU2AF1, PTGDS, PTPRG, PTPRJ, QKI, RBBP6, RBMX, RHOA, RPL23A, RPL35, RPL5, RPL7A, RPL8, RPS12, RPS28, RPS3, RPSA, RTN4, SARAF, SBSPON, SCAPER, SEC62, SESN3, SLC16A7, SLC35E2B, SNAP25, SOD1, SRP9, SWSAP1, TCEA1, TM7SF3, TMT1A, TRIM58, TSC22D2, TSC22D3, TSNAX, TUBB4A, ULK2, USP11, VENTX, VIM, WDR97, ZKSCAN3, ZNF37A, ZNF714
Column: ncomms13182-s2.xlsx-Subset_2vsSubset_4-Unnamed_1
Caption: Supplementary Data 1Differentially expressed genes between the CLL subsets, marking inter-tumor heterogeneity

Genes (451): ABCA1, ABCC6, ACADL, ACOT9, ACP5, ACTR2, ADAMTS2, ADAT3, ADGRL1, AHDC1, AHNAK, AKAP4, AKAP9, ALAD, ALDH8A1, ALDOA, ALG5, ALX1, ANGEL1, ANKK1, APP, ARHGAP33, ARHGEF26, ARMCX1, ARPC3, ASMTL, ASTE1, ATP1B1, ATP5MF, ATP6V0A1, ATP6V1G3, ATP8B4, ATRAID, ATRN, AZIN1, BAG1, BASP1, BCL2L2, BCL2L2-PABPN1, BLVRB, BPTF, BRMS1, BRMS1L, BSPRY, C1R, C1orf162, C5AR2, CA14, CA8, CACNA1B, CACNA2D3, CALB2, CALM2, CALR, CAMK2A, CAMK2N1, CAMTA1, CAPN1, CARD19, CARMIL1, CARNMT1, CAV1, CBY1, CCDC126, CCDC88A, CCNA2, CCNI, CD69, CDHR1, CDPF1, CEBPZ, CELF4, CENPK, CEP128, CFAP53, CFL1, CHADL, CHAF1A, CHN1, CKMT1A, CKMT1B, CLEC14A, CMIP, CNKSR3, CNP, COX11, COXFA4, CPAMD8, CPE, CPQ, CRABP2, CRAT, CRH, CSDE1, CSRP2, CUL5, CUX1, CXCL1, CYB561A3, DAB1, DAP3, DCSTAMP, DCTN6, DCUN1D3, DDIT4L, DDX25, DGCR2, DMAP1, DMRT2, DNAAF19, DNAJB1, DNASE1L2, DND1, DOCK1, DPH2, DPYSL2, DSCAM, DSN1, DUSP1, DUSP2, DUSP28, EDA2R, EEF1A1, EEF1B2, EEF1G, EGF, EIF1, EIF4E3, EIF4G2, EMC3, ERH, EXOC6, FAM107A, FAM181A, FAM185A, FAM76A, FANCI, FAS, FAU, FAXC, FCMR, FGF8, FH, FIBIN, FKBP1A, FLRT3, FLYWCH2, FNDC10, FOS, FOSB, FOXP1, FTL, FZD5, GAB3, GABRB2, GAP43, GAPDH, GDAP1, GFAP, GLUL, GNAZ, GPATCH3, GPM6A, GPM6B, GPR162, GPR183, GRIP1, GSN, GUSB, HADH, HADHA, HDAC6, HIGD2A, HLA-A, HLA-B, HLA-C, HLA-DRA, HLA-E, HNRNPA0, HNRNPC, HNRNPL, HOXC4, HRK, HSP90AB1, HSPA1B, HSPA8, IFRD2, IFT88, IGHMBP2, IL5RA, IMPDH2, ING4, IQCE, ISCA2, ITM2B, JPH3, JUND, KCNH8, KCNT1, KIF3C, KIF5C, KLF2, KLF5, KLF9, KLHL26, KLHL9, KLK1, KLK10, KLK6, KMT2A, KRTAP5-8, LAMA1, LAMA2, LARP7, LCP1, LETMD1, LMO4, LNX1, LRATD1, LRRC37A, LRRC4C, LRRC7, LRRC8C, LSM1, LYAR, LZTFL1, MAN1A2, MAP1A, MAP2, MAPRE3, MASP2, MBD3, MBIP, MBP, MCHR2, MDP1, MEA1, MEF2C, METTL25, MIA, MLLT3, MMAA, MORF4L1, MPG, MPV17, MRPL15, MS4A15, MTHFD2, MTURN, MYH10, MYL9, NABP1, NALF1, NANS, NAP1L1, NAV2, NDUFA7, NDUFS7, NEDD8-MDP1, NEFL, NEUROD6, NFASC, NFIX, NHEJ1, NHERF1, NIF3L1, NME5, NME7, NOL4, NPC1, NPM2, NR2E1, NR2E3, NREP, NRGN, NT5C1B, NT5C1B-RDH14, NTN1, NTPCR, NTRK2, NUCKS1, NUDCD1, OAZ1, OLR1, ONECUT2, OPCML, OPN3, OXLD1, PABPC4, PABPN1, PAX6, PCBP2, PCDH9, PCSK6, PCYT1A, PDE10A, PDLIM7, PEBP1, PEG3, PEX16, PHYHIPL, PI16, PIBF1, PIEZO1, PITPNA, PJA2, PLEKHO2, PLK2, PMAIP1, PMM1, PNRC1, POC1B, POLD2, POLM, PPP1R15A, PPP3CA, PRAC1, PRELID3B, PSD, PTER, PTGDS, PTPN13, PTPRM, PTPRT, PTPRU, PYCARD, RAB15, RABGGTA, RAC1, RACK1, RAX, RAX2, RBFOX1, RDH14, REX1BD, RHOB, RHOBTB1, RHOJ, RPL13A, RPL17-C18orf32, RPL31, RPS17, RPS2, RPSA2, RRP1, RTN3, RTN4, S1PR5, SAMD1, SCAF1, SCAMP3, SEC14L2, SEC24D, SESN2, SET, SEZ6L2, SGCE, SGIP1, SGTA, SHANK3, SIRT7, SLC16A10, SLC1A2, SLC20A2, SLC35A4, SLC66A2, SLC6A1, SLC6A12, SLC7A3, SLC7A6OS, SLX4IP, SMIM45, SNAP25, SON, SPARCL1, SPP1, SPRY3, SPTB, SPTBN1, SRPRB, SRSF7, STMN2, SV2A, TACC2, TAGLN, TANK, TBCK, TCIRG1, TEC, TGIF2LX, THAP2, THY1, TMCC3, TMEFF1, TMEM11, TMEM161A, TMEM170A, TMEM235, TMEM25, TMEM40, TMSB10, TMSB4X, TNN, TNPO2, TNRC6B, TOX, TPRA1, TPTE2, TRIM2, TRIM28, TRMO, TRMT1, TRPC1, TSC22D3, TTC38, TUSC1, UBA52, UBC, UQCRHL, USP37, USP43, VAMP2, VASH1, VIM, VKORC1, VPS52, VPS72, VSNL1, WASF2, WDR54, XPO7, YPEL3, YWHAB, YWHAE, YWHAZ, ZBTB38, ZDHHC1, ZFHX4, ZMIZ2, ZNF12, ZNF23, ZNF419, ZNF485, ZNF517, ZNF641, ZNF654, ZNF688, ZNF875, ZNF98, ZSCAN5A, ZUP1
Column: ncomms13182-s3.xlsx-Unique_DEGs_for_each_cluster-Unnamed_2
Caption: Supplementary Data 2Differentially expressed genes between the CLL clusters

Genes (408): AAK1, AASS, ABCB5, ABCC9, ABI2, ABL2, ACSL6, ADAT1, AFF3, AFG2A, AIPL1, AK3, AKAP5, AKIP1, ALDH6A1, ANAPC16, ANKRD12, AP1S3, AP3M1, AP4S1, APOL1, ARGFX, ARHGAP26, ARMC10, ARMC9, ARSA, ASB6, ATCAY, ATF6, ATF7IP, ATG14, ATM, ATP6V0A2, ATXN3, BACE2, BCDIN3D, BMAL2, BORCS7, BRIP1, BROX, C11orf58, C17orf75, CA5B, CBFA2T2, CBX5, CCAR1, CCBE1, CCDC122, CCDC142, CCDC90B, CCL5, CCR6, CD3E, CD82, CD84, CFLAR, CHMP1B, CHP1, CHRNB1, CHST6, CLCC1, CLSPN, CLU, CMBL, CNBP, CNNM3, CPM, CPT1A, CRX, CWC25, CXADR, CYB5R3, CYP20A1, CYP4V2, DAND5, DCAF10, DCUN1D2, DDX17, DDX5, DDX51, DENND6A, DESI1, DFFA, DFFB, DIS3L, DNAJC21, DNAL1, DNM1L, DST, DSTYK, EEF2K, ELAPOR1, ELK4, ELMOD1, EMP2, ENAH, ENTPD1, ENTPD4, EPCIP, EXD1, EXPH5, EYA3, FAM161A, FAM227A, FBLIM1, FBXL18, FBXL20, FBXO44, FCAR, FKBP14, FOXK1, FRMD6, FUT2, FXN, FZD3, GARIN1A, GATAD1, GATD1, GBP4, GDPD1, GEMIN8, GFOD2, GFPT1, GGPS1, GJC1, GK5, GLTP, GNAL, GNB4, GNE, GNG4, GNL3L, GOLGA3, GPI, GPR155, GREB1, GRK3, HOOK3, HSD17B13, ICA1L, IDO1, IDS, IFNLR1, IFT22, IFT38, IKZF3, IL17RD, INMT, IRAK4, IRF1, IRGQ, ITIH5, IVD, JAK3, KCNJ11, KCNN3, KCNQ1, KCTD20, KIAA0825, KIAA1143, KIAA1191, KIF18B, KIF1B, KIN, KLRD1, KREMEN1, L1TD1, L2HGDH, LAIR1, LDLR, LIMS1, LIX1L, LMX1B, LPP, LRPAP1, LRRC27, LRRC58, LRTOMT, LYRM7, LYZ, MANEA, MANEAL, MAP3K13, MAP3K9, MAVS, MBOAT1, MCTS1, MCUR1, MDM2, MDM4, ME2, MEAF6, MEFV, METTL21A, METTL8, MGAT4A, MIGA1, MPPE1, MR1, MRI1, MRO, MSRB3, MTFMT, MTG2, MTPAP, MTRFR, NEK2, NF2, NLRC3, NLRP12, NMNAT1, NOL9, NR6A1, NRXN3, NXN, OCLN, ODAPH, ODF2, ODF2L, OPA3, OPHN1, OPRM1, OR7D2, ORAI2, ORC4, OSBPL2, P2RY2, PABIR3, PACS2, PARD6G, PCDH11X, PCDH11Y, PCDHB9, PDE4C, PDE6A, PDLIM5, PDP2, PEAK3, PEX13, PGAM5, PGM2, PGM2L1, PHACTR4, PHAX, PHC3, PIGR, PIGX, PLCXD1, PLEKHA2, PLEKHB2, PLEKHG2, PNPO, PNPT1, POLH, POLR1G, POU5F1, PPFIBP1, PPIL6, PPM1K, PPP1R12B, PPP1R3B, PRDM2, PRKAR2A, PRKN, PRR11, PTCHD4, PTK6, PTPN14, PXMP4, QPCT, QPCTL, RAB21, RAB27A, RAB3B, RASGRP4, RBBP5, RBM3, RBM34, RBMS2, RBSN, RFT1, RLIM, RNF14, RNF41, RUBCN, RUNDC1, SAR1B, SCAI, SCAMP1, SCNM1, SEMA3E, SEMA4F, SERPINB9, SGK3, SGO1, SGSM1, SHISA9, SHROOM1, SHROOM4, SIX4, SKA1, SKP2, SLC12A6, SLC14A2, SLC24A4, SLC25A15, SLC25A32, SLC25A51, SLC28A2, SLC30A6, SLC31A1, SLC43A2, SLC4A8, SLC7A14, SLC9A7, SMCHD1, SMG1, SMYD4, SPAST, SPATS2L, SPIB, SPN, SPRED1, SRSF10, SSR3, STEAP2, STEEP1, STK4, STX16, STYX, SYNRG, TADA3, TAF8, TANGO2, TAPBP, TATDN3, TBC1D15, TBC1D24, TBCCD1, TBXA2R, TF, TFDP2, TGFBRAP1, TIGAR, TIPE1, TLCD2, TMEM120B, TMEM168, TMEM41B, TONSL, TOR1AIP2, TPM3, TPMT, TRAF3IP2, TRAPPC2, TRIM58, TRMT2B, TRMT9B, TRPM7, TRPV1, TSPYL1, TTC3, TTC39C, TTN, TUBD1, TUFT1, TVP23C, TXNIP, UBE2G2, UGGT1, USP33, UTP11, VHL, VPS53, VSIG1, VSTM4, WAC, WDR76, XIAP, XPNPEP3, YES1, ZBTB8A, ZCCHC8, ZKSCAN1, ZKSCAN3, ZMAT3, ZNF2, ZNF250, ZNF26, ZNF264, ZNF286A, ZNF34, ZNF43, ZNF490, ZNF526, ZNF527, ZNF543, ZNF554, ZNF555, ZNF585B, ZNF655, ZNF662, ZNF718, ZNF793, ZNF805, ZNF850, ZSCAN22, ZSCAN29
Column: ncomms13182-s3.xlsx-Unique_DEGs_for_each_cluster-Unnamed_3
Caption: Supplementary Data 2Differentially expressed genes between the CLL clusters

Genes (102): ABCC8, ABCD2, ACSL4, ADAMTS1, ADAMTS8, ADAMTS9, AMY2A, ARIH2, ARL4A, ASPDH, BARX2, BCL2L1, BDNF, BIN3, BIRC5, CACNG3, CARM1, CD8A, CD9, CES1, CLK2, CMAS, CYRIA, DDX3Y, DNASE1L1, DTX3, EMC2, EYA1, FA2H, FAM229B, FGD1, FNDC3B, FOXG1, FSCN3, GALK2, GCSH, HSD17B14, ICA1, IDH3A, IFNG, INHBA, INTS3, ITGB2, IWS1, KIAA0319, KLF11, LIMK1, LMAN1, LMAN1L, LTO1, MED15, MRPL39, NDFIP2, NDN, NEXN, NFYC, NKX2-1, NLGN1, NME4, OSBP, P2RY1, PACSIN1, PAXBP1, PGAM2, PHF5A, PLOD2, PPARGC1B, PPM1N, PRDM1, PREB, RD3, RNF20, SF3B5, SHC4, SLC17A6, SLC39A1, SLC7A2, SLC7A5, SOX2, TBC1D3, TBX5, TCEA2, TENT4B, TJP1, TLE3, TMBIM1, TMEM8B, TNIP3, TNS3, TST, UBAP2, UBAP2L, UBE2Q2, UBLCP1, UQCC6, USP39, VIP, VPS33B, YJU2B, ZNF281, ZNF30, ZNF354C
Column: ncomms13182-s3.xlsx-All_DEGS_found_between_clusters-Cluster_1_black
Caption: Supplementary Data 2Differentially expressed genes between the CLL clusters

Genes (610): ABCA1, ABCC6, ABCC8, ABCD2, ACADL, ACOT9, ACP5, ACSL4, ACTB, ACTR2, ADAMTS1, ADAMTS2, ADAMTS8, ADAMTS9, ADAT3, ADGRL1, AHDC1, AHNAK, AKAP4, AKAP9, ALAD, ALDH8A1, ALDOA, ALG5, ALX1, AMY2A, ANGEL1, ANKK1, APP, ARHGAP32, ARHGAP33, ARHGEF26, ARL4A, ARMCX1, ARPC3, ASMTL, ASPDH, ASTE1, ATP1B1, ATP5ME, ATP5MF, ATP6V0A1, ATP6V1G3, ATP8B4, ATRAID, ATRN, ATRNL1, AZIN1, BAG1, BARX2, BASP1, BCL2L1, BCL2L2, BCL2L2-PABPN1, BDNF, BIN3, BIRC5, BLVRB, BPTF, BRMS1, BRMS1L, BSPRY, C1R, C1orf162, C5AR2, C5orf63, CA14, CA8, CACNA1B, CACNA2D3, CACNG3, CALB2, CALM1, CALM2, CALR, CAMK2A, CAMK2N1, CAMTA1, CAP2, CAPN1, CARD19, CARM1, CARMIL1, CARNMT1, CAV1, CBY1, CCDC126, CCDC88A, CCNA2, CCNI, CCT5, CD69, CD74, CD79B, CD83, CD8A, CD9, CDHR1, CDPF1, CEBPZ, CELF4, CENPK, CEP128, CEP295, CES1, CFAP53, CFL1, CHADL, CHAF1A, CHN1, CIT, CKMT1A, CKMT1B, CLEC14A, CLK2, CMAS, CMIP, CNKSR3, CNOT7, CNP, COPG2, COX11, COXFA4, CPAMD8, CPE, CPQ, CRABP2, CRAT, CRH, CRIP1, CSDE1, CSRP2, CUL5, CUX1, CXCL1, CYB561A3, CYRIA, DAB1, DAP3, DCSTAMP, DCTN6, DCUN1D3, DDIT4L, DDX25, DDX3Y, DGCR2, DMAP1, DMRT2, DNAAF19, DNAJB1, DNASE1L1, DNASE1L2, DND1, DOCK1, DPH2, DPYSL2, DSCAM, DSN1, DTX3, DUSP1, DUSP2, DUSP28, EDA2R, EEF1A1, EEF1B2, EEF1G, EGF, EIF1, EIF4E3, EIF4G2, ELOB, EMC2, EMC3, ERH, EXOC6, EYA1, FA2H, FAM107A, FAM181A, FAM185A, FAM229B, FAM76A, FANCI, FAS, FAU, FAXC, FCMR, FGD1, FGF1, FGF8, FH, FIBIN, FKBP1A, FLRT3, FLYWCH2, FMOD, FNDC10, FNDC3B, FOS, FOSB, FOXG1, FOXP1, FSCN3, FTH1, FTL, FZD5, GAB3, GABRB2, GALK2, GAP43, GAPDH, GCSH, GDAP1, GFAP, GFOD1, GLUL, GNAS, GNAZ, GPATCH3, GPM6A, GPM6B, GPR162, GPR183, GPR85, GRIP1, GSN, GUSB, H2AC19, H3-3B, HABP4, HADH, HADHA, HDAC5, HDAC6, HIGD2A, HK1, HLA-A, HLA-B, HLA-C, HLA-DRA, HLA-E, HNRNPA0, HNRNPC, HNRNPL, HOXC4, HRK, HSD17B14, HSP90AA1, HSP90AB1, HSPA1B, HSPA8, IDH3A, IER2, IFNG, IFRD2, IFT88, IGHMBP2, IL5RA, IMPDH2, ING4, INTS3, IQCE, ISCA2, ITGB2, ITM2B, IWS1, JPH3, JUN, JUND, KCNH8, KCNT1, KIF3C, KIF5C, KLF11, KLF2, KLF4, KLF5, KLF6, KLF9, KLHL26, KLHL9, KLK1, KLK10, KLK3, KLK6, KMT2A, KRTAP5-8, LAMA1, LAMA2, LARP7, LCP1, LETMD1, LIMK1, LMAN1, LMAN1L, LMO4, LNX1, LRATD1, LRRC37A, LRRC4C, LRRC7, LRRC8C, LSM1, LTO1, LYAR, LZTFL1, MAN1A2, MAP1A, MAP1B, MAP2, MAPRE3, MASP2, MBD3, MBIP, MBP, MCHR2, MDP1, MEA1, MED15, MEF2C, METTL25, MIA, MLLT3, MMAA, MORF4L1, MPG, MPV17, MRPL15, MRPL32, MRPL39, MS4A15, MSMB, MTHFD2, MTURN, MYH10, MYH11, MYL9, NABP1, NALF1, NANS, NAP1L1, NAV2, NDFIP2, NDN, NDUFA7, NDUFS7, NEDD8-MDP1, NEFL, NEUROD6, NEXN, NFASC, NFIX, NFYC, NHEJ1, NHERF1, NIF3L1, NKX2-1, NLGN1, NME2, NME4, NME5, NME7, NOL4, NPC1, NPM2, NR2E1, NR2E3, NR4A1, NREP, NRGN, NT5C1B, NT5C1B-RDH14, NTN1, NTPCR, NTRK2, NUCKS1, NUDCD1, OAZ1, OLR1, ONECUT2, OPCML, OPN3, OSBP, OXLD1, P2RY1, PABPC1, PABPC4, PABPN1, PACSIN1, PAX6, PCBP2, PCDH9, PCSK2, PCSK6, PCYT1A, PDE10A, PDLIM7, PEBP1, PEG3, PEX16, PGAM2, PHF5A, PHYHIPL, PI16, PIBF1, PIEZO1, PIK3AP1, PITPNA, PJA2, PLEKHF2, PLEKHO2, PLK2, PLOD2, PLP1, PMAIP1, PMM1, PNRC1, POC1B, POLD2, POLM, PPARGC1B, PPM1N, PPP1R15A, PPP3CA, PRAC1, PRDM1, PREB, PRELID3B, PSD, PSMD14, PTER, PTGDS, PTGER4, PTMA, PTPN13, PTPRM, PTPRT, PTPRU, PYCARD, RAB15, RABGGTA, RAC1, RACK1, RAX, RAX2, RBFOX1, RD3, RDH14, REX1BD, RGS2, RHOB, RHOBTB1, RHOJ, RNF130, RNF187, RNF20, RPL13A, RPL17-C18orf32, RPL31, RPS17, RPS2, RPS23, RPSA2, RRAGC, RRP1, RTN3, RTN4, RUNX1, S1PR5, SAMD1, SCAF1, SCAMP3, SEC14L2, SEC24D, SESN2, SET, SEZ6L2, SF3B5, SGCE, SGIP1, SGTA, SHANK3, SHC3, SHC4, SIRT7, SLC16A10, SLC17A6, SLC1A2, SLC20A2, SLC35A4, SLC36A4, SLC39A1, SLC66A2, SLC6A1, SLC6A12, SLC7A2, SLC7A3, SLC7A6OS, SLX4IP, SMIM45, SNAP25, SON, SOX2, SPARCL1, SPP1, SPRY3, SPTB, SPTBN1, SRPRB, SRSF7, STK24, STMN2, SV2A, SYT1, TACC2, TAGLN, TANK, TBC1D3, TBCK, TBX5, TCEA2, TCEAL1, TCIRG1, TEC, TENT4B, TENT5C, TGIF2LX, THAP2, THY1, TJP1, TLE3, TMBIM1, TMCC3, TMEFF1, TMEM107, TMEM11, TMEM161A, TMEM170A, TMEM235, TMEM25, TMEM40, TMEM8B, TMSB10, TMSB4X, TNIP3, TNN, TNPO2, TNRC6B, TNS3, TOB2, TOX, TPRA1, TPT1, TPTE2, TRIM2, TRIM28, TRMO, TRMT1, TRPC1, TSC22D3, TST, TTC38, TUSC1, UBA52, UBAP2, UBAP2L, UBC, UBE2Q2, UBLCP1, UQCC6, UQCRHL, USP37, USP39, USP43, VAMP2, VASH1, VIM, VIP, VKORC1, VPS33B, VPS52, VPS72, VSNL1, WASF2, WDR54, XPO7, YJU2B, YPEL3, YWHAB, YWHAE, YWHAZ, ZBTB38, ZDHHC1, ZFHX4, ZMIZ2, ZNF12, ZNF23, ZNF281, ZNF30, ZNF354C, ZNF419, ZNF485, ZNF517, ZNF641, ZNF654, ZNF688, ZNF875, ZNF98, ZSCAN5A, ZUP1
Column: ncomms13182-s3.xlsx-All_DEGS_found_between_clusters-Cluster_2_red
Caption: Supplementary Data 2Differentially expressed genes between the CLL clusters

Genes (476): AAK1, AASS, ABCB5, ABCC9, ABI2, ABL2, ACSL6, ACTB, ADAT1, AFF3, AFG2A, AIPL1, AK3, AKAP5, AKIP1, ALDH6A1, ANAPC16, ANKRD12, AP1S3, AP3M1, AP4S1, APOL1, ARGFX, ARHGAP26, ARHGAP32, ARIH2, ARMC10, ARMC9, ARSA, ASB6, ATCAY, ATF6, ATF7IP, ATG14, ATM, ATP5ME, ATP6V0A2, ATRNL1, ATXN3, BACE2, BCDIN3D, BMAL2, BORCS7, BRIP1, BROX, C11orf58, C17orf75, C5orf63, CA5B, CALM1, CAP2, CBFA2T2, CBX5, CCAR1, CCBE1, CCDC122, CCDC142, CCDC90B, CCL5, CCR6, CCT5, CD3E, CD74, CD79B, CD82, CD83, CD84, CEP295, CFLAR, CHMP1B, CHP1, CHRNB1, CHST6, CIT, CLCC1, CLSPN, CLU, CMBL, CNBP, CNNM3, CNOT7, COPG2, CPM, CPT1A, CRIP1, CRX, CWC25, CXADR, CYB5R3, CYP20A1, CYP4V2, DAND5, DCAF10, DCUN1D2, DDX17, DDX5, DDX51, DENND6A, DESI1, DFFA, DFFB, DIS3L, DNAJC21, DNAL1, DNM1L, DST, DSTYK, EEF2K, ELAPOR1, ELK4, ELMOD1, ELOB, EMP2, ENAH, ENTPD1, ENTPD4, EPCIP, EXD1, EXPH5, EYA3, FAM161A, FAM227A, FBLIM1, FBXL18, FBXL20, FBXO44, FCAR, FGF1, FKBP14, FMOD, FOXK1, FRMD6, FTH1, FUT2, FXN, FZD3, GARIN1A, GATAD1, GATD1, GBP4, GDPD1, GEMIN8, GFOD1, GFOD2, GFPT1, GGPS1, GJC1, GK5, GLTP, GNAL, GNAS, GNB4, GNE, GNG4, GNL3L, GOLGA3, GPI, GPR155, GPR85, GREB1, GRK3, H2AC19, H3-3B, HABP4, HDAC5, HK1, HOOK3, HSD17B13, HSP90AA1, ICA1, ICA1L, IDO1, IDS, IER2, IFNLR1, IFT22, IFT38, IKZF3, IL17RD, INMT, IRAK4, IRF1, IRGQ, ITIH5, IVD, JAK3, JUN, KCNJ11, KCNN3, KCNQ1, KCTD20, KIAA0319, KIAA0825, KIAA1143, KIAA1191, KIF18B, KIF1B, KIN, KLF4, KLF6, KLK3, KLRD1, KREMEN1, L1TD1, L2HGDH, LAIR1, LDLR, LIMS1, LIX1L, LMX1B, LPP, LRPAP1, LRRC27, LRRC58, LRTOMT, LYRM7, LYZ, MANEA, MANEAL, MAP1B, MAP3K13, MAP3K9, MAVS, MBOAT1, MCTS1, MCUR1, MDM2, MDM4, ME2, MEAF6, MEFV, METTL21A, METTL8, MGAT4A, MIGA1, MPPE1, MR1, MRI1, MRO, MRPL32, MSMB, MSRB3, MTFMT, MTG2, MTPAP, MTRFR, MYH11, NEK2, NF2, NLRC3, NLRP12, NME2, NMNAT1, NOL9, NR4A1, NR6A1, NRXN3, NXN, OCLN, ODAPH, ODF2, ODF2L, OPA3, OPHN1, OPRM1, OR7D2, ORAI2, ORC4, OSBPL2, P2RY2, PABIR3, PABPC1, PACS2, PARD6G, PAXBP1, PCDH11X, PCDH11Y, PCDHB9, PCSK2, PDE4C, PDE6A, PDLIM5, PDP2, PEAK3, PEX13, PGAM5, PGM2, PGM2L1, PHACTR4, PHAX, PHC3, PIGR, PIGX, PIK3AP1, PLCXD1, PLEKHA2, PLEKHB2, PLEKHF2, PLEKHG2, PLP1, PNPO, PNPT1, POLH, POLR1G, POU5F1, PPFIBP1, PPIL6, PPM1K, PPP1R12B, PPP1R3B, PRDM2, PRKAR2A, PRKN, PRR11, PSMD14, PTCHD4, PTGER4, PTK6, PTMA, PTPN14, PXMP4, QPCT, QPCTL, RAB21, RAB27A, RAB3B, RASGRP4, RBBP5, RBM3, RBM34, RBMS2, RBSN, RFT1, RGS2, RLIM, RNF130, RNF14, RNF187, RNF41, RPS23, RRAGC, RUBCN, RUNDC1, RUNX1, SAR1B, SCAI, SCAMP1, SCNM1, SEMA3E, SEMA4F, SERPINB9, SGK3, SGO1, SGSM1, SHC3, SHISA9, SHROOM1, SHROOM4, SIX4, SKA1, SKP2, SLC12A6, SLC14A2, SLC24A4, SLC25A15, SLC25A32, SLC25A51, SLC28A2, SLC30A6, SLC31A1, SLC36A4, SLC43A2, SLC4A8, SLC7A14, SLC7A5, SLC9A7, SMCHD1, SMG1, SMYD4, SPAST, SPATS2L, SPIB, SPN, SPRED1, SRSF10, SSR3, STEAP2, STEEP1, STK24, STK4, STX16, STYX, SYNRG, SYT1, TADA3, TAF8, TANGO2, TAPBP, TATDN3, TBC1D15, TBC1D24, TBCCD1, TBXA2R, TCEAL1, TENT5C, TF, TFDP2, TGFBRAP1, TIGAR, TIPE1, TLCD2, TMEM107, TMEM120B, TMEM168, TMEM41B, TOB2, TONSL, TOR1AIP2, TPM3, TPMT, TPT1, TRAF3IP2, TRAPPC2, TRIM58, TRMT2B, TRMT9B, TRPM7, TRPV1, TSPYL1, TTC3, TTC39C, TTN, TUBD1, TUFT1, TVP23C, TXNIP, UBE2G2, UGGT1, USP33, UTP11, VHL, VPS53, VSIG1, VSTM4, WAC, WDR76, XIAP, XPNPEP3, YES1, ZBTB8A, ZCCHC8, ZKSCAN1, ZKSCAN3, ZMAT3, ZNF2, ZNF250, ZNF26, ZNF264, ZNF286A, ZNF34, ZNF43, ZNF490, ZNF526, ZNF527, ZNF543, ZNF554, ZNF555, ZNF585B, ZNF655, ZNF662, ZNF718, ZNF793, ZNF805, ZNF850, ZSCAN22, ZSCAN29
Column: ncomms13182-s3.xlsx-All_DEGS_found_between_clusters-Cluster_3_blue
Caption: Supplementary Data 2Differentially expressed genes between the CLL clusters

Genes (6): EML4, FMR1, MKI67, MYC, NPM1, WNK1
Column: ncomms13182-s7.xlsx-Sheet1-Supplementary_Data_6_List_of_oligonucleotide_sequences_used_as_smFISH_probes; ncomms13182-s7.xlsx-Sheet1-Unnamed_1
Caption: Supplementary Data 6List of oligonucleotide sequences used as smFISH probes

Paper: PMC5067491
